Paper: PMC10563279
Source: Rummagene, which extracts columns of genes from supplementary tables. Genes are given as human symbols even where the study used another organism, and not in the table's order.

Column: 12872_2023_3506_MOESM1_ESM.xlsx-Supplementary_material-Unnamed_11
Caption: Supplementary Material 1
Genes (35): ALDOB, ANXA9, APOE, ARHGEF16, CGNL1, CPNE7, CST1, CST2, CST9L, CTSS, DCST1, DLK2, DNAI4, EPB41L5, ERBB2, GSTA2, LRP2, MINDY1, NFAT5, PDE7A, PKHD1, PRMT6, RAPSN, RNF123, SERPINA1, SH2B3, SLC34A3, SLC6A19, TFAP2D, TM6SF2, TRAF1, TRAFD1, ULK3, ZNF276, ZNF778
